Gene lists read by software from the paper's tables and supplementary files (Rummagene). Names were converted to human gene symbols, whatever the organism studied; row order is not kept.

Genes (6): CCN4 ECM2 FN1 GAPDH MCAM THY1
Column: JCMM-23-4256.nxml--Gene_symbol
Caption: Culture dishes(5 × **1**)  Primers of genes analysed by real‐time PCRGAPDHCD90CD105CD146ECM2FN1WISP1

Paper: PMC6533477
